Paper: PMC8724302
Gene lists read by software from the paper's tables and supplementary files (Rummagene). Names were converted to human gene symbols, whatever the organism studied; row order is not kept.

Column: fped-09-762017.nxml--Unnamed_0
Caption: mean binding in SIDS infants compared to controls (p = 0.006 and 0.02, respectively) (**Table 2**)  5-HT1A receptor binding in the medullary serotonin system in a combined cohort of SIDS and controlsNucleusROGCPGCLIRZARCHGDMXNTS
Genes (5): ARC ARFGAP2 CALR GC NTS
